Paper: PMC4841587
Gene lists read by software from the paper's tables and supplementary files (Rummagene). Names were converted to human gene symbols, whatever the organism studied; row order is not kept.

Column: pone.0154194.s009.xls-Candidate_targets-Unnamed_1
Caption: and, at the same time, were predicted to be targeted by the same variant (**S8 Table**)  Candidate target genes exclusively deregulated by one of the two miRNA variants and predicted by PITA with high confidence for that variant.(XLS)  Click here for additional data file
Genes (36): AGAP3 APTX ARHGDIB ATG2A ATP5MF C8orf33 CDC50A CGGBP1 COA3 EPS8 GABPA GLIPR1 GOLM2 KCTD11 KIAA1671 MANEAL MKNK2 MTCH1 NARS1 PHF12 PHIP PMP22 PPP6C PTBP3 RAD50 RBM19 SLC12A6 SNX30 SPTAN1 THTPA TMCC1 TRIM36 TSC1 UQCC1 ZNF586 ZNF644
